Gene lists read by software from the paper's tables and supplementary files (Rummagene). Names were converted to human gene symbols, whatever the organism studied; row order is not kept.

Genes (14): ALDOA, ENO1, GAPDH, HK2, LDHA, LYRM2, MYC, PDK1, PGAM2, PGK2, PKM, SLC2A1, TP53, TPI1
Column: JCMM-28-e70241-s007.docx-0-Genes

Paper: PMC11633053
